Paper: PMC10654577
Source: Rummagene, which extracts columns of genes from supplementary tables. Genes are given as human symbols even where the study used another organism, and not in the table's order.

Column: 41467_2023_43201_MOESM7_ESM.xlsx-Fig_7b_and_c-R; 41467_2023_43201_MOESM7_ESM.xlsx-Fig_7f_and_g-R
Caption: Source Data
Genes (309): CD8B TNFRSF1A ACVR2A BMPR1B CD72 OCLN CXCR2 GPR83 EPOR ITGB6 ERBB2 NTRK3 CALCRL TMIGD3 EPHB3 PTPRM KLRB1 ACVR2B IL1RAP SV2C KIR2DL3 NECTIN4 TEK CD6 PILRA NLGN1 XCR1 IL2RG ITGA2B NRP2 FZD2 CDH11 CXCR1 ITGB5 FPR2 ADORA1 ITGB1 TNFRSF10B NEGR1 SDC1 ITGA2 EPHA3 LEPR LIFR TNFRSF12A ITGA7 PTCH1 ACVR1 EPHA1 CR2 CSF2RB FZD9 PLXNB1 PLXNB2 CXCR4 TNFRSF25 FZD10 CNTFR CDH2 IGF1R FPR1 TNFRSF14 ITGA10 TNFRSF13C KLRC1 CCR7 CADM1 ITGB4 ITGAM PLXNA1 MC1R EPHB1 CAP1 NPY2R ERBB3 IL1R2 SDC2 IL20RB EPHA4 KLRC2 CD47 EPHB2 ITGA8 ITGA3 NTNG2 PLXNC1 ACKR3 GFRA3 PECAM1 CD44 PDGFRB CSF3R ALK SORT1 MRC1 LRP6 PDCD1 IL13RA1 BMPR2 CD209 MERTK FZD4 EDA2R C3AR1 CDH5 NRCAM PARD3 NECTIN1 CD226 DAG1 ITGA9 LILRB2 SSTR1 L1CAM FZD1 PLXNA4 CCR5 SPN HCST NECTIN3 ITGB2 CSF2RA IL18RAP F2RL1 IL1R1 CD4 FZD8 IL2RA PLXND1 EDAR PTH1R CD74 FGFR3 CADM3 PRLR PLXNA2 ITGAL ITGA11 TNFRSF8 EGFR CD36 ACVR1B MCHR1 IL15RA IL17RB CNTNAP1 IL20RA ACKR1 TYRO3 GIPR FZD5 PTCH2 MCAM NLGN2 SSTR2 TNFRSF9 DSC3 OPRD1 PVR ITGB3 AXL ICAM2 TNFRSF11B PLXNB3 CD22 SV2B JAM2 IL2RB GALR2 LILRB1 BMPR1A NTNG1 CNTN1 F2RL3 CTLA4 IL33R OSMR ACVR1C CD99L2 EPHA5 CD8A CXCR6 TGFBR1 FGFR1 F2R CCR6 CD99 CDH15 ADORA2B NOTCH1 CDH4 APLNR CD96 NMUR1 BDKRB1 MPZL1 EPHA2 KDR ESAM IFNGR1 NCAM2 NOTCH2 IFNGR2 TGFBR2 DSG2 SCTR TLR4 SELL CCR1 ACKR2 PDGFRA IL6R ACKR4 HCRTR2 IL22RA1 LTB IL12RB2 JAG1 ITGA5 IL11RA FZD7 NGFR CD28 EPHB6 CXCR3 SV2A NLGN3 NTRK1 CD40 IGSF11 AMHR2 CD27 ITGAV CX3CR1 EPHB4 CMKLR2 MAS1 GHR BDKRB2 RXFP1 MADCAM1 IL18R1 PLXNA3 CSF1R IL4R IL10RB CD34 INSR CEACAM1 ITGA4 TNFRSF1B NCAM1 FGFR2 CCR2 TACR1 NTRK2 ITGA6 NOTCH3 IL12RB1 PTPRC ITGB7 ADORA2A IL7R LTBR IL13RA2 TNFRSF4 NOTCH4 HAVCR2 CNTN2 TIGIT CD55 SDC4 ICAM1 EDNRA TNFRSF11A OPRL1 JAM3 LRP5 NPR1 NECTIN2 FGFR4 NUCLEOLIN ITGA1 IL10RA LRP1 MPZ PODXL TREM2 GFRA1 GPR37 TSHR ITGAX SDC3 CCR10 IL27RA MET CD274 ITGB8 FZD3 CMKLR1 FZD6 EPHA7 ALCAM IL6ST F2RL2 CLDN11 F11R NRP1 EDNRB

Column: 41467_2023_43201_MOESM7_ESM.xlsx-Fig_7b_and_c-L; 41467_2023_43201_MOESM7_ESM.xlsx-Fig_7f_and_g-L
Caption: Source Data
Genes (358): GIP IL4 SEMA6A CCL8 CXCL1 ANGPT1 PYY CLDN11 HLA-DPA1 LAMB1 CCL22 AGRN COL4A1 IL5 IL16 COL9A3 AGT CCL14 GAS6 SPP1 PROS1 BTC ICAM5 HSPG2 TNFSF15 HLA-DRB1 COL4A3 PSAP TNFSF4 SEMA4C VTN GZMA PRSS3 COL4A4 NCAM2 BMP7 GDNF CCL23 CCL7 INHBE ANGPTL2 CXCL5 NECTIN3 IL2 SIGLEC1 EFNA5 CXCL11 HCRT DSC2 FGF18 KNG1 HLA-DOB COL6A6 ULBP1 HLA-DOA NEGR1 TGFA CCL13 BDNF PTPRC HLA-DRA GDF11 RETN C4A VCAM1 GH1 CD274 IL24 WNT10B BMP8A NGF ARTN BMP4 CDH5 NRG3 LAMA5 WNT3 LAMC1 EFNA1 CCL18 CSF3 TNC ICAM1 MIF LAMA3 TNFSF9 NRG4 EFNA3 L1CAM HLA-DQA1 PPBP SEMA4A WNT5A DLL4 EPO CHAD CCL19 HLA-DRB5 SEMA6D BMP6 CXCL8 DLK1 CD80 IL17B INSL3 XCL1 IL7 PTN LRRC4C MDK IGF1 CCL11 TIGIT NPPA LGALS9 NRXN3 AREG HLA-F FGF20 OSM IL1B COL1A1 CD209 LIF MPZ WNT3A THBS2 CADM3 WNT6 CCL20 AMH EBI3 CD6 CD226 WNT10A CORT CSPG4 IL19 IL33 PDGFC CD70 PENK SEMA3F SEMA5A CXCL9 ENTPD1 NRG1 MSTN IL37 FGF17 NMU IL34 IL11 OCLN HLA-C CXCL12 GDF5 PDGFD CLEC2D SELL VSIR ESAM RLN1 HLA-DMB CTF1 PRL PPY CCL3L1 TNFSF14 COL4A6 CD22 CD40LG LAMC2 NTF3 CNTN1 LAMB2 PDGFA CXCL2 ALCAM FGF9 CCL2 TNFSF10 PTHLH HLA-DQB1 CXCL6 LRRC4 NAMPT IL12B IFNG TNFSF11 WNT5B WNT4 THBS1 LCK CD99 CSF2 NCAM1 CADM1 CSF1 SEMA3E ANGPTL1 NECTIN2 INHBB NRG2 GRN THBS3 GDF15 COL4A5 SEMA3D TSLP MADCAM1 LAMB3 ICAM2 JAG1 PVR COL1A2 JAG2 DLL3 HLA-DMA CXCL16 IL15 CCL26 THY1 CCL3 DLL1 TNN SAA1 SEMA6B HGF WNT11 CCL28 PDCD1LG2 COMP EFNA4 TNFSF12 CD46 CTSG WNT2B JAM2 ADGRE5 TAC4 HLA-B SELPLG CDH4 FGF7 GDF6 CCL4 NECTIN1 COL6A5 PRSS2 CNTN2 COL2A1 IL10 CCL27 TNF ANXA1 VWF HLA-E F11R GAL EDN2 EDA CLEC2L HBEGF EGF IL23A LAMA1 IBSP PECAM1 FN1 EDN3 IL1A SEMA3B TGFB2 FGF1 WNT2 JAM3 CDH15 APELA SHH TNFSF8 CXCL10 SEMA5B XCL2 CD96 SEMA3A INHBA ADM LAMA4 LAMA2 TNXB COL9A2 CXCL13 MPZL1 CXCL3 BMP8B DSG2 WNT16 THBS4 INSL5 TGFB1 WNT7B BMP2 CLCF1 COL4A2 EFNB1 SEMA4G CX3CL1 GDF9 CLEC2B POMC SEMA3C NFASC EDN1 LTA CD86 PF4 HLA-DPB1 CNTF BMP5 RARRES2 ANGPTL4 IL6 CDH2 FGF2 CCL5 EFNB3 CGA EREG ANGPT2 APP COL6A2 HLA-A HLA-G PTPRM LEP SCT ITGB2 CCL25 SEMA3G NRXN2 WNT9A SEMA4D C3 FGF5 POSTN EFNB2 LAMC3 SEMA7A APLN COL6A1 TNFSF13B COL6A3 TGFB3 PDGFB BTLA PMCH IL18
